Paper: PMC10193996
Source: Rummagene, which extracts columns of genes from supplementary tables. Genes are given as human symbols even where the study used another organism, and not in the table's order.

Column: pnas.2219953120.sd03.xlsx-Curated_Golgi_proteins-Curated_Golgi_Gene_names
Caption: Dataset S03 (XLSX)  Click here for additional data file
Genes (1337): A4GALT, ABCA1, ABCA12, ABCA5, ABCA6, ABCA7, ABCB6, ABCG1, ACAN, ACBD3, ACER2, ACER3, ACHE, ACO1, ACOT13, ACSL4, ADAM10, ADAM19, ADCY3, ADRB2, AFTPH, AGBL4, AGPAT3, AGRP, AGTRAP, AHNAK, AIFM2, AIG1, AJUBA, AKAP9, AKR1E2, AKR7A2, ALB, ALX1, ANGEL1, ANGPTL3, ANK3, ANKH, ANKRD28, ANKRD40, ANPEP, AOC3, AP1AR, AP1B1, AP1G1, AP1G2, AP1M1, AP1S1, AP1S2, AP1S3, AP2A1, AP3B2, AP3S1, AP3S2, AP4B1, AP4E1, AP4M1, AP4S1, APBA1, APBB2, APC, APC2, APH1A, APLP1, APOE, APOH, APP, ARCN1, ARF1, ARF3, ARF4, ARF5, ARFGAP1, ARFGAP2, ARFGAP3, ARFGEF1, ARFGEF2, ARFIP1, ARFIP2, ARFRP1, ARHGAP1, ARHGAP12, ARHGAP32, ARHGAP8, ARHGEF2, ARL1, ARL17A, ARL2, ARL5A, ARL5B, ARL5C, ARMH3, ARRB1, ARSB, ARSI, ARSL, ARV1, ASAH2, ASAP2, ASH1L, ASIC1, ASPSCR1, ATF6, ATF6B, ATG9A, ATP11A, ATP11B, ATP11C, ATP1A1, ATP2C1, ATP2C2, ATP6AP1, ATP6AP2, ATP6V0A1, ATP6V0A2, ATP6V1E1, ATP7A, ATP7B, ATP8A1, ATP8A2, ATP8B1, ATP8B2, ATP8B4, ATP9A, ATP9B, ATR, AVPR1B, AZIN2, B2M, B3GALNT1, B3GALNT2, B3GALT1, B3GALT4, B3GALT5, B3GALT6, B3GAT3, B3GNT2, B3GNT3, B3GNT5, B3GNT6, B3GNT8, B3GNT9, B4GALNT1, B4GALNT3, B4GALNT4, B4GALT1, B4GALT2, B4GALT3, B4GALT4, B4GALT5, B4GALT6, B4GALT7, B4GAT1, BACE1, BACE2, BAIAP2, BAIAP3, BARX2, BCL6, BCL9, BDKRB2, BECN1, BET1, BET1L, BGN, BICD1, BICD2, BIRC6, BIRC7, BLZF1, BMP1, BOK, BPNT1, BPNT2, BSDC1, BSG, BST2, C11orf24, C17orf75, C1GALT1, C1GALT1C1, C6orf89, C8orf34, C9orf85, CA4, CABP1, CABP2, CABP7, CALN1, CALU, CAMKMT, CAND1, CANT1, CASD1, CASQ1, CAV1, CAV2, CBY1, CCDC146, CCDC170, CCDC186, CCDC68, CCDC91, CCL15, CCN2, CCNB2, CCNI2, CD14, CD1B, CD33, CD36, CD44, CD55, CD59, CD63, CD74, CDC42BPA, CDC42BPB, CDC50A, CDC6, CDH1, CDH15, CDIPT, CDK17, CDK5RAP2, CEP57, CEP83, CEP85, CEPT1, CERKL, CERT1, CGA, CHD1L, CHEK2, CHIC2, CHID1, CHPF, CHPF2, CHPT1, CHST10, CHST11, CHST12, CHST13, CHST14, CHST15, CHST3, CHST4, CHST5, CHST6, CHST7, CHST8, CHST9, CHSY1, CHSY3, CIB1, CLASP2, CLCN3, CLCN4, CLCN5, CLEC16A, CLIC5, CLIC6, CLINT1, CLIP3, CLN3, CLN8, CLSPN, CLSTN1, CLSTN3, CLTA, CLTB, CLTC, CLTCL1, CLU, CLVS2, CNIH1, CNIH4, CNN2, CNST, CNTNAP2, COASY, COG1, COG2, COG3, COG4, COG5, COG7, COG8, COL1A1, COLEC10, COP1, COPA, COPB1, COPB2, COPE, COPG1, COPG2, COPZ1, COPZ2, CPE, CPQ, CPTP, CRACR2A, CREB3, CREB3L4, CREG2, CRELD2, CRIP2, CRYAB, CSGALNACT1, CSGALNACT2, CSNK1D, CSPG4, CSPG5, CST3, CST7, CTLA4, CTSL, CUL7, CUX1, CUX2, CXCL14, CXCL8, CYBA, CYFIP1, CYFIP2, CYTH1, CYTH2, CYTH3, DAG1, DAOA, DAPK2, DBI, DCLRE1C, DDHD2, DDI2, DENND4B, DENND4C, DENND5A, DHCR24, DICER1, DIPK1A, DIPK2A, DLG1, DNAAF6, DNAJC28, DNAJC5, DNM2, DNM3, DOCK10, DOCK4, DOP1A, DOP1B, DPP7, DPY30, DRAM2, DRAP1, DRC4, DSE, DSEL, DST, DTX3, DUSP10, DUSP26, DUT, DUX4, DYM, DYNAP, DYNC2H1, DYSF, EBAG9, ECHDC1, EEF1AKMT4-ECE2, EFHD1, EHF, EIPR1, ELF3, ENPP7, ENTPD4, ENTPD6, ENTPD7, EPHA4, ERGIC1, ERGIC2, ERGIC3, ERMAP, ERP44, ESD, EXT1, EXT2, EXTL2, EXTL3, F10, F2, F2R, F2RL1, F5, F9, FAM114A1, FAM174B, FAM174C, FAM20A, FAM20B, FAM20C, FAM241A, FAM3A, FAM3C, FAM91A1, FBXW7, FBXW8, FCGR2A, FERMT2, FEZ1, FGD1, FGD4, FGD6, FGFR2, FGFR3, FGFR4, FGFRL1, FIG4, FKBP9, FKRP, FKTN, FMNL3, FMOD, FN1, FOLR1, FTCD, FURIN, FUT1, FUT4, FUT6, FUT7, FUT8, FUT9, FYCO1, FZD5, FZD8, FZD9, G2E3, GABARAP, GABARAPL1, GAK, GAL, GALNT1, GALNT10, GALNT11, GALNT12, GALNT13, GALNT14, GALNT16, GALNT18, GALNT2, GALNT3, GALNT4, GALNT5, GALNT6, GALNT7, GALNTL5, GALNTL6, GALT, GANAB, GAPT, GAS6, GASK1A, GASK1B, GBA2, GBF1, GBGT1, GBP1, GBP2, GBP4, GBP5, GCC1, GCC2, GCNT1, GCNT2, GCNT4, GDF15, GDNF, GDPD5, GGA2, GGA3, GIMAP7, GJA1, GJB2, GKAP1, GLCE, GLE1, GLG1, GLT8D1, GLT8D2, GLYCTK, GNAI3, GNAQ, GNAS, GNPNAT1, GNPTAB, GNPTG, GOLGA1, GOLGA2, GOLGA3, GOLGA4, GOLGA5, GOLGA7, GOLGA8A, GOLGA8B, GOLGA8O, GOLGA8S, GOLGA8T, GOLGB1, GOLIM4, GOLM1, GOLM2, GOLPH3, GOLPH3L, GOLT1A, GOLT1B, GOPC, GORAB, GORASP1, GORASP2, GOSR1, GOSR2, GPC1, GPC2, GPC3, GPC4, GPC6, GPER1, GPHRA, GPHRB, GPR107, GPR108, GPR143, GPR180, GRM6, GSAP, GXYLT2, H1-0, HABP4, HAGH, HDAC5, HELLS, HEPACAM2, HEPN1, HERC1, HHAT, HID1, HINT3, HIP1, HLA-A, HLA-B, HLA-C, HLA-DPA1, HLA-DPB1, HLA-DQB1, HLA-DRB1, HLA-DRB5, HLA-E, HLA-F, HLA-G, HOOK2, HPD, HRAS, HS2ST1, HS3ST3A1, HS3ST3B1, HS6ST1, HS6ST2, HSPB6, HSPG2, HTATIP2, HTRA1, HTT, HYAL2, ICA1, ICA1L, ID1, IDI1, IER3IP1, IFNGR2, IFT20, IFT57, IGF2R, IGFBP1, IL17RD, INPP5E, INS-IGF2, IRGM, ITGA4, ITGA5, ITIH2, ITM2B, ITM2C, JAKMIP2, JAKMIP3, JAM3, JTB, KBTBD8, KCNIP3, KCNS3, KDELR1, KDELR2, KDELR3, KDR, KIAA0319L, KIAA2013, KIF13A, KIF1C, KIFAP3, KIFC3, KLF5, KLHL12, KLHL20, KLHL22, KLK11, LARGE1, LARGE2, LAT, LAX1, LDLR, LEPROT, LFNG, LGR5, LIMK2, LIPG, LITAF, LLGL1, LMAN1, LMAN2, LMAN2L, LMF1, LMTK2, LPCAT1, LPP, LRP2, LRP6, LRPAP1, LRRC8C, LTAP1, LTBR, LUM, LYN, LYPLA2, LYSMD3, LZTR1, M6PR, MACF1, MAGEA9, MAGEA9B, MALL, MALRD1, MAMLD1, MAN1A1, MAN1A2, MAN1B1, MAN1C1, MAN2A1, MAN2A2, MANEA, MANEAL, MAP4K2, MAP6D1, MAPK15, MAPK8IP3, MAPKAP1, MARCHF9, MARF1, MBLAC2, MBTPS1, MBTPS2, MCFD2, MCOLN1, MDGA1, MGAT1, MGAT2, MGAT3, MGAT4A, MGAT4B, MGAT5, MGAT5B, MIF4GD, MINK1, MLANA, MMD, MME, MMGT1, MMP11, MMP14, MMP16, MOSPD1, MPHOSPH9, MPIG6B, MPL, MPLKIP, MPPE1, MR1, MS4A4A, MS4A6A, MS4A7, MTFMT, MTMR10, MTMR6, MTTP, MTUS1, MUC16, MUC5AC, MVB12A, MYDGF, MYO5A, MYOC, MYRF, NAA11, NAA25, NAA60, NAGPA, NAPA, NAPEPLD, NBEA, NCAM1, NCKAP1, NCSTN, NDFIP1, NDFIP2, NDRG2, NDST1, NDST2, NECAB3, NECAP2, NEDD4, NEDD4L, NEDD9, NEO1, NFE2L2, NFKBIE, NHERF1, NHERF2, NHS, NIF3L1, NIPA2, NLGN1, NLRP2, NLRP3, NLRP5, NME1, NMNAT2, NMT2, NOD2, NOS3, NOTCH2, NOTCH3, NPY, NRAS, NRGN, NSF, NSG1, NSG2, NTAN1, NTN3, NTRK2, NUCB1, NUCB2, NUP42, NXF1, NXT1, OBSL1, OCRL, OGN, OPALIN, OPTN, OSBP, OSBPL11, OSBPL9, OTOF, P3H2, P4HB, PACS1, PACSIN3, PALS1, PAM, PAQR3, PAQR8, PARK7, PARM1, PARP10, PCDH10, PCDH18, PCGF5, PCOLCE, PCSK1N, PCSK5, PCSK6, PCSK7, PCSK9, PDE4DIP, PDE9A, PDGFC, PDGFD, PDGFRA, PDGFRB, PDIA6, PERP, PGAP2, PGAP4, PHAF1, PHETA1, PHETA2, PHF7, PHLDB2, PI4K2A, PI4K2B, PI4KA, PI4KB, PICK1, PIEZO1, PIKFYVE, PIP4K2C, PITPNB, PITPNM1, PJA2, PKD1, PKD2, PKDCC, PKN3, PKP4, PLA2G4A, PLAGL1, PLCB3, PLCE1, PLCXD3, PLD1, PLD3, PLEKHA3, PLEKHA8, PLEKHJ1, PLEKHM3, PLK3, PLOD3, PLPP3, PLSCR1, PMEL, PMEPA1, PMF1, PMF1-BGLAP, PNPLA8, PNRC2, PODXL2, POFUT2, POFUT3, POFUT4, POLE, POLQ, POMGNT1, POSTN, PPFIBP1, PPL, PPM1L, PPP1R15A, PPP1R15B, PPP2R3C, PPP6R3, PRCD, PRDM2, PRELP, PREPL, PRKAA2, PRKACA, PRKACB, PRKAR2A, PRKCE, PRKD1, PRKG1, PRKN, PRNP, PROC, PROM1, PROS1, PRRC1, PRRG4, PSEN1, PSEN2, PSENEN, PSKH1, PSMG1, PTCH1, PTGES2, PTGFRN, PTGS1, PTHLH, PTPRN, PTRHD1, PXYLP1, PYCARD, QPCTL, QSOX1, QSOX2, RAB10, RAB11A, RAB11B, RAB11FIP5, RAB12, RAB14, RAB15, RAB18, RAB1A, RAB1B, RAB21, RAB26, RAB27A, RAB27B, RAB29, RAB2A, RAB2B, RAB30, RAB31, RAB32, RAB33B, RAB34, RAB36, RAB38, RAB39A, RAB39B, RAB3B, RAB3GAP2, RAB3IL1, RAB3IP, RAB41, RAB43, RAB4A, RAB6A, RAB6B, RAB6C, RAB7A, RAB7B, RAB8A, RAB9A, RABAC1, RABEPK, RABGAP1, RABGAP1L, RAC3, RAP1GAP, RASGRP1, RASSF2, RASSF9, RBFOX1, RELCH, RER1, RETREG1, RFFL, RFNG, RGMB, RGP1, RGS19, RGS20, RHBDD2, RHBDF1, RHO, RHOBTB3, RHOC, RHOU, RIC1, RINT1, RIPOR1, RMDN2, RND3, RNF121, RNF122, RNF125, RNF128, RNF13, RNF144A, RNF24, RNFT1, ROBO1, RP2, RPGR, RRAS2, RSPRY1, RTL3, RTN3, RUBCN, RXYLT1, S100A1, S100A3, SACM1L, SAMD8, SAR1A, SAR1B, SCAMP1, SCAMP2, SCAMP3, SCAMP4, SCAMP5, SCAP, SCFD1, SCLY, SCOC, SCYL1, SCYL2, SCYL3, SDC1, SDC3, SDCBP2, SDF4, SEC11A, SEC11C, SEC13, SEC14L1, SEC16A, SEC22A, SEC22B, SEC23A, SEC23B, SEC24A, SEC24B, SEC24C, SEC24D, SEC31A, SECTM1, SEH1L, SELENOH, SELENOI, SELENOM, SEMA3F, SEMA6D, SERINC3, SERINC5, SERPINA1, SERPINB9, SERPINH1, SFT2D3, SGK1, SGMS1, SGMS2, SGSM1, SH3GL2, SH3GLB1, SH3RF1, SHH, SIPA1L2, SIPA1L3, SLA2, SLC10A7, SLC11A2, SLC16A13, SLC22A13, SLC24A5, SLC29A3, SLC2A1, SLC2A4, SLC30A1, SLC30A10, SLC30A5, SLC30A6, SLC30A7, SLC33A1, SLC35A1, SLC35A2, SLC35A3, SLC35A5, SLC35B1, SLC35B2, SLC35B4, SLC35C1, SLC35D3, SLC35E1, SLC35E2B, SLC35E3, SLC35F2, SLC35F3, SLC35G2, SLC35H1, SLC37A4, SLC38A1, SLC38A10, SLC39A11, SLC39A13, SLC39A9, SLC50A1, SLC61A1, SLC66A2, SLC9A7, SLC9A8, SLC9D1, SLPI, SMAD6, SMO, SNAP25, SNAP29, SNAPIN, SNTB2, SNX17, SORBS2, SORCS1, SORT1, SPART, SPATA16, SPEF2, SPG21, SPP1, SPPL2A, SPPL2B, SPPL3, SPRING1, SPRR3, SPRY1, SPRYD7, SREBF1, SRGN, ST3GAL1, ST3GAL2, ST3GAL3, ST3GAL4, ST3GAL5, ST3GAL6, ST6GAL1, ST6GALNAC2, ST6GALNAC3, ST6GALNAC4, ST6GALNAC5, ST6GALNAC6, ST8SIA2, ST8SIA3, ST8SIA4, STC2, STEAP2, STING1, STK16, STK17B, STK25, STK26, STMN2, STMN3, STRN, STX10, STX11, STX12, STX16, STX17, STX4, STX5, STX6, STX8, SULF1, SULF2, SURF4, SVIP, SYAP1, SYBU, SYDE2, SYNGR4, SYNRG, SYS1, SYT1, SYT11, SYT17, TAF11, TAF7, TAGLN2, TANGO2, TAOK2, TAS2R16, TBC1D14, TBC1D20, TBC1D23, TDRD3, TEDC1, TENM1, TENM2, TENT4A, TEPSIN, TEX261, TGFB1, TGFBI, TGM4, TGOLN2, TJAP1, TLR1, TLR2, TLR3, TLR4, TLR6, TLR8, TM9SF1, TM9SF2, TM9SF3, TM9SF4, TMBIM1, TMBIM4, TMC8, TMCO1, TMED1, TMED10, TMED2, TMED3, TMED4, TMED5, TMED7, TMED9, TMEM115, TMEM130, TMEM165, TMEM167A, TMEM167B, TMEM168, TMEM181, TMEM230, TMEM43, TMEM59, TMEM59L, TMEM79, TMEM87A, TMEM87B, TMF1, TNFRSF10A, TNFRSF1A, TNKS, TNKS2, TNRC6A, TNS1, TP73, TPST1, TPST2, TRAPPC1, TRAPPC10, TRAPPC11, TRAPPC12, TRAPPC2, TRAPPC5, TRAPPC6A, TRAPPC6B, TRAPPC9, TREML1, TRIM22, TRIM23, TRIM3, TRIM68, TRIOBP, TRIP11, TRMT1, TSPAN13, TTC3, TVP23B, TVP23C, TWF2, TXNDC8, UBAC1, UBASH3A, UBIAD1, UBXN2A, UBXN2B, UGCG, UGGT1, UGGT2, UHMK1, UMPS, UNC13B, UNC50, UNC93B1, USO1, USP32, USP33, UST, UTP25, UXS1, VAMP2, VAMP3, VAMP4, VAMP7, VANGL2, VAPA, VAPB, VCAM1, VCAN, VCL, VCPIP1, VGF, VMA21, VPS45, VPS51, VPS52, VPS53, VPS54, VTI1A, VTI1B, WAPL, WDR11, WHAMM, WIPI1, WLS, WNT3, WNT3A, WNT5B, WWOX, XPO1, XPR1, XYLT1, XYLT2, YES1, YIF1A, YIF1B, YIPF1, YIPF2, YIPF3, YIPF4, YIPF5, YIPF6, YKT6, ZDHHC1, ZDHHC12, ZDHHC13, ZDHHC14, ZDHHC15, ZDHHC16, ZDHHC17, ZDHHC19, ZDHHC2, ZDHHC20, ZDHHC21, ZDHHC22, ZDHHC23, ZDHHC24, ZDHHC3, ZDHHC4, ZDHHC6, ZDHHC7, ZDHHC8, ZDHHC9, ZFPL1, ZFYVE1, ZG16, ZMYND8, ZNF25, ZNF622

Column: pnas.2219953120.sd01.xlsx-Golgi_enriched-Gene_names
Caption: Dataset S01 (XLSX)  Click here for additional data file
Genes (353): ACBD3, ANKRD40, AP1AR, AP1G1, AP1S1, AP1S2, APOE, APP, ARCN1, ARF5, ARFRP1, ARL1, ARL5A, ARL5B, ATP2C1, ATP2C2, ATP6V0A2, ATP7A, ATP7B, B3GALNT1, B3GALT6, B3GAT3, B3GNT2, B4GALNT1, B4GALNT3, B4GALNT4, B4GALT1, B4GALT2, B4GALT3, B4GALT4, B4GALT5, B4GALT7, B4GAT1, BET1, BET1L, BLZF1, BPNT2, BSDC1, C1GALT1, C1GALT1C1, CALU, CANT1, CASD1, CERT1, CHID1, CHPF, CHPF2, CHPT1, CHST10, CHST11, CHST12, CHST14, CHST3, CHST6, CHST7, CHSY1, CHSY3, CLEC16A, CLSTN1, CLU, COPA, COPB1, COPB2, COPE, COPG1, COPG2, COPZ1, CPD, CPE, CRELD2, CSGALNACT2, CST3, CUX1, DIPK2A, DSE, DYM, EBAG9, ENTPD4, ENTPD6, ENTPD7, ERGIC1, ERGIC2, ERGIC3, ERP44, EXT1, EXT2, EXTL2, EXTL3, FAM20B, FAM20C, FAM3A, FAM3C, FAM91A1, FKBP9, FKRP, FKTN, FNDC3B, FURIN, FUT4, FUT8, GALNT1, GALNT10, GALNT11, GALNT12, GALNT13, GALNT14, GALNT16, GALNT18, GALNT2, GALNT3, GALNT4, GALNT5, GALNT6, GALNT7, GANAB, GBF1, GCC2, GCNT1, GDF15, GJA1, GLCE, GLG1, GLMP, GLT8D1, GLT8D2, GNPTAB, GNPTG, GOLGA1, GOLGA2, GOLGA3, GOLGA4, GOLGA5, GOLGB1, GOLIM4, GOLM1, GOLM2, GOLPH3, GOLT1B, GOPC, GORASP1, GORASP2, GOSR1, GOSR2, GPHRA, GPR107, GPR108, GPR180, GXYLT2, HLA-DRB1, HS2ST1, HS6ST2, IER3IP1, IGFBP7, INPP4A, ITM2B, ITM2C, JAG1, JTB, KDELR1, KDELR2, KDELR3, KIAA0319L, KIAA2013, LARGE1, LMAN1, LMAN2, LMAN2L, LYPLA2, LYSMD3, MAN1A1, MAN1A2, MAN1B1, MAN1C1, MAN2A1, MAN2A2, MANEA, MANEAL, MANSC1, MBTPS1, MBTPS2, MGAT1, MGAT2, MGAT3, MGAT4A, MGAT4B, MGAT5, MPPE1, MYDGF, NAGPA, NAPA, NDFIP1, NDST1, NDST2, NEO1, NIPA2, NSF, NUCB1, NUCB2, OSBP, OSBPL11, OSBPL9, P4HB, PAM, PAQR3, PDIA3, PDIA6, PGAP2, PGAP4, PI4K2A, PI4K2B, PLEKHA3, PLEKHA8, POFUT2, POFUT3, POMGNT1, PPM1L, PRRC1, PXYLP1, QPCTL, QSOX1, QSOX2, RAB15, RAB18, RAB1A, RAB1B, RAB2A, RAB2B, RAB31, RAB33B, RAB6A, RABAC1, RER1, RGP1, RHBDD2, RIC1, RNF121, RNF122, RNF128, RNFT1, RXYLT1, SACM1L, SCFD1, SCYL3, SDF4, SEC16A, SEC22A, SEC22B, SEC23A, SEC24A, SEC24B, SEC24C, SEC24D, SELENOI, SERPINH1, SFT2D3, SGMS1, SGMS2, SLC10A7, SLC30A5, SLC30A6, SLC30A7, SLC35A1, SLC35A2, SLC35A3, SLC35B1, SLC35B2, SLC35C1, SLC35E1, SLC35E2B, SLC35G2, SLC38A10, SLC39A11, SLC39A9, SLC61A1, SLC71A1, SLC9A8, SLC9D1, SNX17, SPPL2B, SPPL3, SPRYD7, ST3GAL1, ST3GAL2, ST3GAL3, ST3GAL4, ST3GAL6, ST6GAL1, ST6GALNAC3, ST6GALNAC4, STX10, STX16, STX5, SYS1, TBC1D23, TGFB1, TGOLN2, TM9SF1, TM9SF2, TM9SF3, TM9SF4, TMED1, TMED10, TMED2, TMED3, TMED4, TMED5, TMED7, TMED9, TMEM115, TMEM165, TMEM167A, TMEM167B, TMEM168, TMEM181, TMEM230, TMEM59, TMEM87A, TMEM87B, TMF1, TPST1, TPST2, TRIP11, TSPAN13, TSPAN3, TVP23B, TWSG1, UBIAD1, UGCG, USO1, USP33, UST, UXS1, VAMP4, VPS45, VTI1A, WDR11, WWOX, XYLT2, YIF1A, YIF1B, YIPF1, YIPF3, YIPF4, YIPF6, ZDHHC12, ZDHHC13, ZDHHC16, ZDHHC17, ZDHHC21, ZDHHC23, ZDHHC3, ZDHHC7, ZFPL1

Column: pnas.2219953120.sd01.xlsx-Other_enriched_proteins-Gene_names
Caption: Dataset S01 (XLSX)  Click here for additional data file
Genes (168): ABHD12, ABHD13, ABHD14A, ACP6, ADAMTS1, APLP2, APTX, ARHGAP35, ARID4B, B3GLCT, BTD, C5orf15, C5orf22, CARD19, CCDC126, CCDC134, CCDC18, CCN1, CCN3, CD70, CEP152, CEP192, CEP295, CEP68, CNPY2, CNPY3, COCH, COL6A1, CPD, CRLF1, CTBS, CUTA, DENND11, DIPK1A, DIPK1B, EFCAB14, EIF2AK4, ELAPOR2, EMILIN3, EOGT, ERAP1, ERICH5, ERO1A, ERO1B, ERP29, FAM174A, FAM177A1, FAM219A, FBLN1, FHIP2A, FKBP10, FKBP14, FKBP2, FKBP7, FNDC3B, FSTL1, GATA6, GEMIN8, GINM1, GLB1L2, GLMP, GSTM2, GXYLT1, H6PD, IGFBP2, IGFBP7, INPP4A, JAG1, KIAA0930, KIF21A, LAMTOR3, LEPR, LGALS3BP, LOXL1, LRP11, MANF, MANSC1, MESD, METTL9, MFGE8, MIF, MINPP1, MSRB2, MTMR14, MTMR3, MTMR9, NAPG, NDUFAF5, NENF, NET1, NXPE3, OAF, OBSCN, OSBPL10, OTUD4, P3H3, P4HA2, P4HTM, PCM1, PCNT, PDIA3, PIGG, PIGN, PLA2G15, PLAT, PLIN2, PLOD2, PLXNA2, POFUT1, POGLUT1, POGLUT2, POGLUT3, PPIC, PREP, PRKCSH, PSAP, PSMD5, PTRH1, PXDN, RABL3, RCN1, RCN2, REL, RGPD5, RHBDD3, RNF149, SCRN2, SEC22C, SELENOF, SEMA3E, SERBP1, SERPINE2, SERPINI1, SLC17A5, SLC25A14, SLC39A3, SLC60A2, SLC71A1, SMG1, SMPD1, STARD3, STARD7, STC1, STOML1, SUMF1, SUMF2, SYNE3, TBC1D30, TFPI, TIMP1, TIMP3, TMEM219, TMPPE, TNC, TOR1B, TRIM4, TRIO, TRIP4, TSKU, TSPAN3, TWSG1, TXNDC12, TXNDC16, TXNDC5, UBXN1, VPS13B, VPS13D, XRCC3
